Paper: PMC7396639
Gene lists read by software from the paper's tables and supplementary files (Rummagene). Names were converted to human gene symbols, whatever the organism studied; row order is not kept.

Column: fphar-11-01112.nxml--Gene
Caption: 12 lncRNAs was confirmed by both the Pearson correlation test and the hypergeometric test (**Table 3**)  Pearson correlation tests and hypergeometric tests of the candidate lncRNA-miRNA-mRNA competing endogenous RNA pairsSPARCSLC12A7KYNUTTF2KIF21BACLYMSI2KIF15FEN1ZFP69BSP6ZNF823
Genes (80): ACLY ANOS1 ASF1B BCL11B BORA BRIP1 CCDC18 CKAP2 COA7 COL10A1 COL3A1 CTHRC1 CXorf38 DCK DCLRE1B DPP3 E2F2 F2R FEN1 FGD6 GMCL1 GPX8 KIF15 KIF21B KYNU LMNB2 LRFN4 MASTL MFAP2 MSI2 MTPAP NDC1 NSD2 PAQR4 PAXIP1 PLA2G15 PLAGL1 POP1 PRR5 PSMD12 RAD54L RBBP8 REPIN1 RMI1 SAC3D1 SKIL SLC12A7 SLC1A5 SLC52A3 SLC7A1 SMC1A SP6 SPARC SSX2IP STRIP2 SUSD1 TBC1D31 TCF3 TFDP1 THOP1 THY1 TIMM8A TMC6 TMEM201 TNFAIP2 TTF2 UHRF1 VCAN VSNL1 WDR4 ZFP69B ZMYM1 ZNF121 ZNF200 ZNF331 ZNF367 ZNF440 ZNF557 ZNF786 ZNF823

Column: fphar-11-01112.nxml--Genes
Genes (12): ACLY FEN1 KIF15 KIF21B KYNU MSI2 SLC12A7 SP6 SPARC TTF2 ZFP69B ZNF823
